Paper: PMC10585647
Gene lists read by software from the paper's tables and supplementary files (Rummagene). Names were converted to human gene symbols, whatever the organism studied; row order is not kept.

Column: main.nxml--Gene
Caption: genes were identified that may be involved in the body temperature regulation of broilers (**Table 5**)  List of potential candidate genes selected for thermoregulation and appetite regulation in the hypothalamus of L-citrulline-supplemented broilers under different ambient temperatureEMX2WFIKKN2SLC6A4Wnt10aWnt2bWnt3DMBX1FGF8NPYAgRPNLRC3GATA3PHOX2BGALPOMCNMU
Genes (7): CHAT, CXCR1, FLT3, MYLK2, NPY, POMC, WNT3

Column: main.nxml--Genes
Genes (12): DMBX1, EMX2, FGF8, GAL, GATA3, NLRC3, NMU, NPY, PHOX2B, POMC, SLC6A4, WFIKKN2
